Paper: PMC11265948
Gene lists read by software from the paper's tables and supplementary files (Rummagene). Names were converted to human gene symbols, whatever the organism studied; row order is not kept.

Column: BMRI2024-5058607.nxml-Table_2-Key_TF
Genes (6): TP53 YBX1 E2F3 E2F4 E2F1 BRCA1
